Paper: PMC4274808
Source: Rummagene, which extracts columns of genes from supplementary tables. Genes are given as human symbols even where the study used another organism, and not in the table's order.

Column: supp_db14-0563_DB140563SupplementaryData2.xlsx-Suppl_Table_3-Supplementary_Table_3_Association_results_of_stage_1_meta-analysis_for_established_FPG_loci
Caption: Supplementary Data
Genes (37): ADCY5, ADRA2A, AMT, ARAP1, C2CD4B, CDKAL1, CRY2, DNLZ, DPYSL5, ELP1, FADS1, FOXA2, G6PC2, GCK, GCKR, GIPR, GLIS3, GLS2, GRB10, IGF2BP2, KL, MADD, MTNR1B, OR4S1, P2RX2, PCSK1, PDX1, PPP1R3B, PROX1, RREB1, SLC2A2, SLC30A8, TCF7L2, TOP1, VPS13C, WARS1, ZBED3

Column: supp_db14-0563_DB140563SupplementaryData2.xlsx-Suppl_Table_11-Unnamed_2
Caption: Supplementary Data
Genes (28): ADCY5, AGMO, C2CD4A, CDKAL1, CHRM4, CRY2, DPYSL5, FEN1, FOXA2, GIPR, GLIS3, IFT172, IGF1R, IGF2BP2, KANK1, MST1, MTNR1B, NUDCD3, PCSK1, PLCG1, PTPRJ, RBMS2, RREB1, SLC25A47, SLC2A2, SLC30A8, TCF7L2, USH2A

Column: 291.nxml--Candidate_gene
Caption: previously known genes (Supplementary Table 3) and 3 genes newly implicated in this study (**Table 2**)  Identified genetic loci associated with FPG at genome-wide significance in East Asian populationsβ ± SEMPDK1-RAPGEF4KANK1IGF1RGCKRSIX2-SIX3G6PC2-ABCC11CDKAL1TMEM195GCKSLC30A8GLIS3CDKN2A/BMTNR1BFOXA2
Genes (10): AGMO, CDKAL1, FOXA2, GCK, GCKR, GLIS3, IGF1R, KANK1, MTNR1B, SLC30A8
